Paper: PMC2932441
Source: Rummagene, which extracts columns of genes from supplementary tables. Genes are given as human symbols even where the study used another organism, and not in the table's order.

Column: v1.xml-Table_1-Nearestgene
Genes (6): TPD52L3, LRATD2, KDM4C, UHRF2, GLDC, POU5F1B
